Paper: PMC6010816
Source: Rummagene, which extracts columns of genes from supplementary tables. Genes are given as human symbols even where the study used another organism, and not in the table's order.

Column: CAM4-7-2783-s002.docx-1-Gene
Caption: University and conformed to the Declaration of Helsinki. A two‐stage design was performed (Fig. **S1**)  Table S1. Clinicopathological features of 10 NSCLC patients in RNA‐seq analysis. Table S2. Top 10 up‐regulated and down‐regulated circRNAs between NSCLC cancerous and adjacent normal tissues. Table S3. Top 10 candidate circRNAs in plasma from NSCLC patients. Table S4. The relationship between plasma circFARSA and clinicopathological features of NSCLC patients  Click here for additional data file
Genes (8): ABCA13, CCSER1, DMBT1, DNAH14, EPCAM, MUC16, NUSAP1, UGGT2

Column: CAM4-7-2783-s002.docx-2-Table_S3_Top_10_candidate_circRNAs_in_plasma_from_NSCLC_patients
Genes (10): C1orf116, CCDC134, CCNB1, DNA2, FARSA, PMS1, PSD3, SMAD2, TUT7, VRK1
